Paper: PMC8172539
Gene lists read by software from the paper's tables and supplementary files (Rummagene). Names were converted to human gene symbols, whatever the organism studied; row order is not kept.

Column: 42003_2021_2188_MOESM3_ESM.xlsx-GPCRs-Unnamed_5; 42003_2021_2188_MOESM3_ESM.xlsx-hL45ITvSetC-GPCR; 42003_2021_2188_MOESM3_ESM.xlsx-hL5vSetC-GPCR
Caption: a, b Differential gene expression values (log**2**)  Supplementary Data 2
Genes (372): FFAR2, ADGRV1, ADGRL4, NPFFR1, PITPNM3, HCAR1, GALR3, AVPR1B, ADGRG3, GRM8, MCHR1, PTH2R, HTR1E, PTGER4, FSHR, SSTR1, CCR10, GPR137C, CRHR2, AVPR2, CASR, GPR149, CELSR1, DRD4, PTAFR, GPR63, XCR1, SCTR, EDNRA, TAAR8, GHSR, FZD10, CXCR3, TFRC, OPN5, RRH, GPR50, ADRA1B, LPAR6, TM7SF3, F2RL1, CCR8, P2RY14, CHRM3, TAAR9, GPBAR1, ACKR5, GPR21, CXCR5, P2RY6, PROKR1, GPR84, HRH1, GPR3, P2RY1, CYSLTR1, MRGPRG, MLNR, PROKR2, GPR161, HCRTR1, AGTR1, DRD2, MRGPRX1, TPRA1, CCR5, GPR143, MRGPRX2, S1PR3, GLP1R, FZD3, CXCR4, MTNR1B, GPR32, GPR6, CCR9, ADGRF5, C3AR1, ADRA1A, ADGRF1, ADGRE3, DRD1, KISS1R, P2RY13, FZD8, ADGRB3, GRK3, RXFP3, PRLHR, CCR6, P2RY8, GPR156, QRFPR, LGR4, TACR3, LPAR5, P2RY4, GPR35, RHO, GPR75, GPR137B, GRM4, FPR3, CALCR, APLNR, NTSR1, GPRC5B, ADRB1, GPRC5C, FZD6, GPR82, ADRB3, ADGRE5, MRGPRD, P2RY2, HRH2, PTGER3, ADGRE2, GPR173, ADGRF4, HTR1A, ADGRA3, MRGPRX3, GPR33, GRM2, TSHR, OXTR, F2R, FPR1, NPSR1, ADORA2B, GPR108, ADRA2B, GPR88, GRK2, NPY5R, GPR39, GPR180, CCKBR, GPR179, CXCR1, MTNR1A, GPR162, ADGRB1, S1PR2, MC1R, SMO, HRH3, SSTR3, MAS1, GPRC5D, GPR146, LPAR4, MC5R, GPR22, PTGFR, DRD3, OPRK1, FZD4, PTGDR2, HTR1F, ADORA3, GPR152, GPRC6A, SSTR4, DRD5, HTR2B, S1PR5, CXCR2, LPAR1, NMBR, P2RY11, CHRM5, HTR7, ADRA1D, GPR157, GPR183, GPR17, GRM1, MC3R, GPR137, GPR68, FFAR4, GPR78, NPY4R, TAAR5, ADGRL1, CELSR3, CHRM1, GPR65, ADGRG1, HTR1D, GHRHR, BDKRB1, LGR6, GRM5, HTR4, NTSR2, NPFFR2, ADRA2A, TACR1, CCR2, GPR45, GPHRB, MC2R, GPHRA, MRGPRF, FFAR3, ADORA2A, CMKLR2, CNR1, GPR61, LHCGR, GRM7, SSTR2, ADGRG4, GPR174, ACKR3, GCGR, GPR139, MRGPRE, GPR27, GPR142, GPR132, GPER1, RXFP2, GPR87, CELSR2, LPAR2, OXER1, CCRL2, ADGRE1, RGR, FRZB, CRCP, GPR37L1, ADGRL3, GPR42, GPR155, GPR101, HTR2A, CHRM2, PTGIR, GALR1, ADGRG7, TAAR6, NPBWR1, GPR135, ACKR4, HRH4, HCAR3, GPR15, MAS1L, FZD7, OPRD1, C5AR2, HTR5A, GABBR1, SUCNR1, FPR2, BDKRB2, TAAR1, CX3CR1, CNR2, TACR2, GPR141, MRGPRX4, GPR107, GPR12, GPR25, ADGRG2, S1PR4, GPR62, CXCR6, ADGRD2, PTGER1, CHRM4, HTR6, MCHR2, CCR4, ACKR2, GPR85, FZD1, AGTR2, VIPR2, GABBR2, C5AR1, LPAR3, OPRM1, GPR19, FZD2, ADGRL2, CALCRL, NMUR2, S1PR1, NMUR1, GPR20, LTB4R2, GNRHR, NPBWR2, PTH1R, MC4R, GALR2, ACKR1, ADRA2C, GPR158, ADGRA2, TBXA2R, GPR18, CRHR1, FFAR1, VIPR1, GPR52, GPR151, CCR7, FZD9, ADGRD1, GRM6, PTGER2, GIPR, CCR1, NPY2R, GPRC5A, CYSLTR2, LTB4R, EDNRB, GPR148, GPR150, ADGRF3, HTR1B, SSTR5, GPR4, TRHR, GPR119, GPR37, HTR2C, HCRTR2, P2RY12, GPR26, GPR171, GPR55, GPR34, GPR160, GRM3, CCKAR, CMKLR1, OPRL1, CCR3, F2RL3, P2RY10, AVPR1A, OXGR1, ADGRG5, ADGRG6, HCAR2, F2RL2, RXFP4, ADGRB2, GLP2R, GPR153, RXFP1, TAAR2, FZD5, GPR176, ADRB2, ADORA1, GPR83, PTGDR, LGR5, ADGRA1, GPR31, NPY1R

Column: 42003_2021_2188_MOESM3_ESM.xlsx-hL45ITvSetC-Unnamed_18
Caption: a, b Differential gene expression values (log**2**)  Supplementary Data 2
Genes (22): GRM5, RXFP1, GRM3, GRM2, CHRM3, GRM8, GPR158, MCHR2, HRH2, OPRM1, GPR63, GABBR2, HTR1F, HTR2A, ADGRA1, VIPR1, GRM7, CCKBR, GRM1, TM7SF3, ADGRL2, FZD3

Column: 42003_2021_2188_MOESM3_ESM.xlsx-hL5vSetC-Unnamed_20
Caption: a, b Differential gene expression values (log**2**)  Supplementary Data 2
Genes (20): GRM1, GRM2, HTR4, CHRM3, HTR1F, HTR2A, GABBR2, ADGRL2, GRM5, RXFP1, GRM8, GRM3, MCHR2, GPR180, TM7SF3, NPSR1, VIPR1, GPR158, GRM7, GPR63
